Paper: PMC8048836
Gene lists read by software from the paper's tables and supplementary files (Rummagene). Names were converted to human gene symbols, whatever the organism studied; row order is not kept.

Column: OBY-29-748-s002.xlsx-Table_S1-Table_S1_Variants_detected_in_the_21_Bardet-Biedl_Syndrome_genes_and_the_number_of_carriers_and_their_mean_BMI
Caption: Analysis of WES data identified 1,308 variants (Supporting Information Table **S1**)  Table S1  Click here for additional data file
Genes (21): MKKS IFT27 BBS10 IFT172 BBS2 BBIP1 BBS4 MKS1 BBS9 CEP290 TRIM32 BBS7 BBS12 BBS1 CFAP418 ARL6 LZTFL1 BBS5 WDPCP SDCCAG8 TTC8

Column: OBY-29-748-s001.xlsx-Table_S2-Table_S2_BMI_association_of_potentially_damaging_CADD_score_20_common_10_carriers_variants_in_known_BBS_genes
Caption: ribosylation factor like GTPase 6 [ARL6], BBSome interacting protein 1 [BBIP1], BBS1, BBS10, BBS12, BB**S2**  Table S2  Click here for additional data file
Genes (17): IFT27 CEP290 BBS12 SDCCAG8 MKS1 BBS4 IFT172 BBS5 WDPCP BBS2 LZTFL1 MKKS TRIM32 BBS1 BBS10 BBS9 BBS7
